Paper: PMC12885396
Source: Rummagene, which extracts columns of genes from supplementary tables. Genes are given as human symbols even where the study used another organism, and not in the table's order.

Column: KVIR_17_2624191.nxml-Table_1-Selectively_expressed_cell_marker_transcripts
Genes (23): APOC1, C1QB, CD14, CD163, CD3D, CD4, CD68, CD8A, CLEC4C, CPVL, CSF1R, CX3CR1, FOXP3, FUT4, GZMA, IL7R, LILRA1, LILRA5, LYZ, NKG7, SCT, TBX21, TIGIT

Column: KVIR_17_2624191.nxml-Table_1-Unnamed_2
Genes (22): ACSL1, CD19, CD24, CD34, CD40, CD79A, COL3A1, COL4A1, EMP1, EPAS1, FDCSP, HBA1, HBB, HBG2, JCHAIN, LAMP5, LILRA4, LRRC26, LTA4H, MS4A1, PECAM1, RNASE1
